Paper: PMC7153648
Source: Rummagene, which extracts columns of genes from supplementary tables. Genes are given as human symbols even where the study used another organism, and not in the table's order.

Column: scd.2019.0150.nxml--Upregulated_genes
Caption: development, response to external stimulus, KC differentiation, cell–cell adhesion, and glucose transport (Fig. 4D–I) (**Table 1**)  Top Upregulated and Downregulated Genes in KC-PsO1-iPSCs and KC-PsO2-iPSCs Compared with KCs Derived from Ctr-iPSCs (P < 0.05>Gene symbolLog2 FCIFITM1IFIT3BST2IFIT2IFI44IFIT1IFI44LOAS3MX1OAS1IFI6IFITM2IFITM3ISG15IFI16IFIH1IRF9IFIT5CXCL14CXCL10SERPING1SH2D5PARP12PARP14KRTAP19–1GDF15HSPA6RPP25HLA-CCD274CD55TNFAIP2TRIM21SLC6A8SLC25A25SLC20A1SLC19A2KLF4PRRT4FOXC1S100PS100A14DUSP10SOCS1NOTCH1
Genes (44): BST2 CD274 CD55 CXCL10 CXCL14 DUSP10 FOXC1 GDF15 HLA-C HSPA6 IFI16 IFI44 IFI44L IFI6 IFIH1 IFIT1 IFIT2 IFIT3 IFIT5 IFITM1 IFITM2 IFITM3 IRF9 ISG15 KLF4 MX1 NOTCH1 OAS1 OAS3 PARP12 PARP14 PRRT4 RPP25 S100A14 S100P SERPING1 SH2D5 SLC19A2 SLC20A1 SLC25A25 SLC6A8 SOCS1 TNFAIP2 TRIM21
